Paper: PMC9684942
Gene lists read by software from the paper's tables and supplementary files (Rummagene). Names were converted to human gene symbols, whatever the organism studied; row order is not kept.

Column: 335_2022_Article_9967.nxml--Unnamed_5
Caption: Ensemble alignment tool. 32 PAS-SNPs are located at orthologous positions in other species (Table **1**)  SNPs identified in the Fat and Lean mouse lines at orthologous positions of sequence variants in other speciesGene symbolC8orf34 (ortholog of A830018L16Rik)KDM5BDNER/Upstream of ENSG00000257083MTHFD1LABCA5ASIC2WFIKKN2CXADRSNX24CCNA2SLC16A7NF2Downstream of MCUR1GRID1SLC38A2FBXO38CKAP2LWDR3GASK1B and GASK1B-AS1CA8DHX15CTNNA2SLC35F5BRINP3COL4A3LINC01122GGH
Genes (23): CKAP2L SNX24 KDM5B GRID1 BRINP3 COL4A3 SLC16A7 SLC35F5 WFIKKN2 ABCA5 GGH CA8 FBXO38 CXADR DNER CCNA2 SLC38A2 ASIC2 NF2 DHX15 WDR3 MTHFD1L CTNNA2
